Paper: PMC11924187
Source: Rummagene, which extracts columns of genes from supplementary tables. Genes are given as human symbols even where the study used another organism, and not in the table's order.

Column: rhobtb2_supplementary_information_clean_ddae183.docx-4-Gene
Genes (22): BPIFB2, DUSP28, FMNL3, FZD9, GORASP1, HELZ2, KREMEN2, LTK, MAB21L4, PDE11A, PLXNB2, RIC3, RNF180, SLC60A1, SUPT6H, SYNPO, TFAP2B, TMEM178B, TNK1, ZNF575, ZNRF3, ZSCAN10
